Source: Rummagene, which extracts columns of genes from supplementary tables. Genes are given as human symbols even where the study used another organism, and not in the table's order.

Genes (828): C1R, RGS4, ATP1A3, EN1, ETNPPL, CCN4, SULT4A1, FADS6, GABRB2, ATCAY, GPR65, RBP1, COL4A2, OCA2, CUX2, TRPC5, NMNAT2, HMX1, SEMA3D, LCN15, CAMKV, ATP8A2, MAL2, PTGER3, WNT10B, KCNK4, SCNN1B, GLP1R, PABPC1L2B, SNCG, GDF15, CELF3, SV2B, TNR, CKMT1A, KCNJ4, HOXB5, COXFA4L3, SNAP91, SST, CRHR2, SSTR3, IL1RN, LYPD8, CNTN3, CARD16, DNAJC5G, NDST3, MAGED4, IRS4, SLAMF9, MAS1, OPRM1, FABP5, RNASE2, CHRM1, LRRC10B, NWD2, ARHGAP44, GPX8, TNFRSF11B, PRMT8, SYNPR, KCNN1, PI3, PNMA3, ABCC12, SMPX, HECW1, SLC4A10, HOXC13, OTP, GRM1, KCNS2, PNMA5, FBXL16, PTPRR, LIF, HOXA1, CYP4X1, PRAC2, GATA4, CD2, UNC13A, KCNB1, VSNL1, PDLIM1, ADGRE1, ADAMDEC1, GABRG2, CHI3L2, DCAF12L2, RBP4, PRLHR, PRAME, MGAT4C, PAK3, HOXB4, TERT, GPRC5A, CCK, ZNF831, NTSR2, CDC20, GPR82, CARTPT, VSTM2A, SPOCD1, C4orf50, CRYM, SERPINE1, DSCAML1, RPRM, DACH2, MKX, CBLN1, STX1B, HPSE2, SLC8A2, RSPO2, GRIN3A, OLFM3, CLIC1, SMIM43, CACNA2D3, TIMP1, SGCZ, SHISAL1, USP43, GABRB3, SNCB, EMX1, XKR7, AKAIN1, CACNG3, CDH22, LRRC7, GABRA6, ADAM12, REPS2, MMP19, TPH2, NSG2, SERPINA5, LRRC15, GABRA5, BEND4, PTPN20, TMEM215, ATP2B3, COL4A1, AREG, GABRD, HOXB13, ZNF98, RGS7, CLEC2L, GRM2, CHD5, FNDC9, RIMS3, CAMSAP3, OSR2, KLK5, SIGLEC7, CLEC4G, SV2C, CHRM2, FMOD, ADAMTS19, GJA3, C11orf87, HOXA3, ADARB2, DGKK, TRIM67, LRFN5, PRRG3, UNC13C, SSTR2, HS3ST2, C1QL2, SYT1, NEFM, ANKRD18B, HOXC9, KCNV1, HPD, S100A3, SSTR1, PTPRN, PITX1, WSCD2, EGR4, SLC6A15, HMGCLL1, PCSK2, IL9, LRTM2, PACSIN1, SHOX2, CCBE1, SLC35F3, HOXC10, PLEK2, FAM163A, KCNK12, CNTNAP5, KCNC2, L1CAM, OPALIN, CD163, ZDHHC22, GRM4, MCF2, MCUB, LTF, MPPED1, CCL18, HOXD13, LILRA5, ZNF804B, PNPLA5, RESP18, ARPP21, SCN2B, DPEP1, ARHGDIG, LRIT2, RS1, CELF5, DPP10, FCGR2B, GPR61, ADAM11, CACNA1B, SMCP, CSTA, ANXA2, CENPA, FXYD7, STXBP6, RASGRF1, VIPR2, SHANK2, PAX3, MEPE, HSPB3, CPNE7, SHANK1, HTR1E, KCNH5, SLC12A5, CHGA, SNAP25, KCNA4, ZNF385B, CA7, POTEI, SCN3B, FEZF2, CFAP144, NDST4, SYP, HOXC6, USH1C, PLAU, SYNGR3, COL1A1, IBSP, MACC1, KCNK1, CRHR1, DLGAP2, SLC26A8, CCDC177, IGFN1, CSMD3, PAX1, CEP55, PTPN5, CNTN4, SLC7A14, ISLR2, GALNT17, SHISA7, ADAMTS20, NAPB, RETN, SLC17A7, DNM1, APOBEC3B, HLA-DQA1, LINGO2, DDN, DRGX, SOCS3, KLHL34, SYN1, PTX3, SDR16C5, SRPX2, GZMA, MMP9, HOXA2, CXCR3, LHFPL5, TBR1, SYT4, NXPH2, KRT31, TUBA1C, SLC7A4, SYCE1, BCL2A1, S100A4, SVOP, GABRG3, NNMT, KCNT1, OR51E1, HTR6, CCKBR, COL6A2, PTER, WNK2, PDPN, PNOC, JPH3, PCLAF, FPR3, COL1A2, DRD1, MC4R, KCTD16, SYN2, SAA2-SAA4, PCDH15, TRHDE, GABRA1, FREM3, CXCL11, NKX2-5, CHRNA4, SLITRK1, GDA, CD70, E2F7, MYT1L, HRH3, TMEM196, GABRG1, NGEF, GALNTL5, LOXHD1, HMGA2, HTR2C, SLC17A6, SPTB, PCDH11X, KLHL1, VIP, TNFRSF12A, CACNG2, CALN1, KLK7, STOX1, KCNS1, PENK, CA3, HOXA5, RSPO3, SGSM1, NYAP2, KSR2, MEOX2, PAK5, ACVR1C, PCDH11Y, KIF5A, SLC22A6, LUZP2, PITPNM3, GPR149, HOXA7, KRT222, COL26A1, CFAP107, MYBPH, BHLHA9, TMEM132D, NEURL1, NRGN, SIAH3, TYMP, KCNJ6, HTR3B, SLC30A3, ELAVL4, GLT1D1, CACNA1E, TAFA1, TAC3, SYT16, CBLN4, GJD2, IGF2BP2, HTR1A, DLGAP3, ESM1, GRIN2A, KCNJ3, JAKMIP1, RAB3B, CPNE9, CARMIL2, MCF2L2, JCHAIN, VSTM2B, CHI3L1, SLC32A1, SH3GL3, FSTL5, GAD2, RAB3A, TMEM151B, TCEAL6, GRIN1, S100A8, GNAL, HBQ1, KCNJ9, CDH18, HOXC11, IL13RA2, HCN1, NETO1, MYO1G, KCNH3, CREB3L3, CHRNA2, ANKRD30BL, RTBDN, SH3GL2, CREG2, BATF, HLA-DQB2, SCRT1, INA, SYT5, MS4A6A, PRKCG, BRINP1, CHGB, PSD, STYK1, GPR26, CD48, FSTL4, HPCA, RTP5, CLEC12A, PHYHIP, MPP7, GPR22, KCNB2, CXCL8, FAM163B, STX1A, AK5, C7orf57, SPTBN2, EPHA10, TSPOAP1, RBFOX1, CAMKK1, GPNMB, KCNAB2, HPCAL4, H2BC9, PLP2, HOXB2, SLC6A17, UBE2C, CCDC85A, PABPC1L2A, OR14I1, HOXB9, COL8A1, RIMS2, GPR141, CD248, GABRA4, ADGRG7, SERPINA3, CD300E, C1QL3, GALNTL6, FBXO39, PRKG2, KCNK9, EIF4E1B, MGP, CDH12, CDH7, SLC7A10, SLITRK4, TNFSF14, GAD1, GRM5, ALPK2, S100A9, TAFA2, CHRNA1, RIMS1, RBP3, MCHR2, CRH, PLCXD3, TFAP2B, MATK, CALHM1, SLC6A7, HOXB6, NRG3, CHRNB3, CASP5, RD3, GALNT5, DMRTA2, FRMPD4, UNC5D, RAB3C, MDGA2, NALF1, RAPGEF4, EPHA8, PWWP3B, GFRA1, MELK, LOXL1, AMER3, KRT75, HOXD10, PLCXD2, NRXN3, MS4A4E, HOXA10, NEUROD6, PCLO, PPP4R4, CDK5R2, NPM2, SLAMF8, ANO3, IQSEC3, GREM2, WNT7B, AFF2, TRPM8, ADM, MAP7D2, ADCY1, ASF1B, NPTX1, CD80, SFRP2, NEFL, UBE2QL1, ACTL6B, CDH9, LY6H, FCGBP, SMOC1, CASKIN1, MTUS2, GALNT9, CMKLR2, SPX, PRKCZ, DLGAP1, CACNG8, SAA2, SIT1, PAX7, COL3A1, HP, ANKRD34C, BMP3, GABRA2, CTXN3, INSM2, GLP2R, NEFH, CAMK2A, MMP7, TREM1, DOC2A, RIMBP2, OR2L13, MSR1, SLC13A5, F7, KIF20A, CALB2, OPCML, ANXA1, ISL2, ANKRD30B, TAGLN2, COL5A1, MMP12, SOWAHA, CLSTN2, SYT10, AJAP1, CNNM1, HTRA4, IGLL5, CPLX2, SPHKAP, HLA-DQA2, CD3D, KCNH1, NGB, SPINK8, AURKB, ACBD7, PCP4L1, RBFOX3, CDH8, FGF9, SERPINI1, KCTD4, GPR6, KLRC4, CA10, RGS7BP, PPP2R2C, NPY1R, HS3ST4, SOWAHB, PVALB, PYDC1, C6orf141, RTN4RL1, SLC9A2, APOL4, UNC5A, STEAP3, LYZ, NOX4, ZC3H12B, PTPN7, GSX2, GDF10, NECAB2, HOXD11, GLRA3, NPY5R, CHRNA9, NELL1, RXFP1, RELN, MAP3K9, EPHA6, MYBL2, STMN2, SSTR4, CRHBP, GJB6, TMEM130, CNTNAP2, LRFN2, SERPINH1, IFI30, ABCC3, CPLX1, HS6ST3, CAMK1G, BHLHE22, RASAL1, OPN4, ELAVL2, C6orf15, PDYN, TESPA1, ANGPT2, SLC1A6, KCNQ5, TGFBI, ALOXE3, BIRC5, OPRK1, GPR12, HOXB8, TMT1B, BSN, FRRS1L, GNG3, HIPK4, CLCF1, ST8SIA3, GRM7, HTR2A, KCNA1, TMEM179, HOXB7, NEUROD2, SPMIP5, PLA2G2A, JPH4, PGAP4, HOXB3, VSTM2L, KNCN, HOXD9, RRM2, GRIN2B, LUM, PLEKHS1, NRSN1, LHX6, CFAP95, IPCEF1, LRRC38, INSYN2B, STC1, CABP1, CXCL9, PLPPR3, SLC47A2, HOXA6, SLAMF7, FUT9, KCNJ12, CCR2, HOXC8, RYR2, MYOD1, GOLGA6L2, MAP1LC3C, APCDD1L, LOX, GABBR2, SERTM1, CACNA1I, FGF13, DOK6, KCNG3, PROKR2, WIF1, ELFN2, PRKCB, H3C8, RUNDC3A, STUM, HOXA9, KIF12, SAA1, ICAM5, IRX2, GPR52, AIFM3, PTPN22, TCERG1L, FBXO40, GRIP1, TRPV6, TAC1, SRRM4, CLVS2, HTR5A, SYT2, HOOK1, ENTPD3, CNGB1, EMP3, POSTN, IL2RA, VWA5B2, SYT7, FAM153A, TNNT2, DOC2B, DRD5, IGFBP2, SOHLH1, DLGAP5, CBLN2, CKMT1B, CA9, LRRN4CL, IRX5, CELF4, SH2D5, NRIP3, GPR83, TNFAIP6, PTPRT, SLC6A5, SEC61G, HOXA4, CXCL10, CIDEA, KHDRBS2, NEGR1, RAB42, PDE2A, NPY, IDO1, SYT13, RASL10A, IGF2BP3, GABRA3, CALY, POTEE, POTEJ, FAM20A, PGR, CRTAC1, ADAM29, POTEF, F2RL2, CLEC5A, EPHB6, CPNE6, ASIC2
Column: medi-101-e29782-s001.xls-Supplemental_Table_S1-Gene_ID

Paper: PMC9239611
